Paper: PMC7896088
Gene lists read by software from the paper's tables and supplementary files (Rummagene). Names were converted to human gene symbols, whatever the organism studied; row order is not kept.

Column: 41419_2021_3492_MOESM1_ESM.docx-0-qPCR_primer_pairs
Caption: MMP3 expression was significantly induced in both U87-GBP5 and U251-GBP5 cell lines (Supplementary Fig. **S1**)  Supplemental information and figures
Genes (5): FN1, GAPDH, IL6, MMP14, MMP3
